Source: Rummagene, which extracts columns of genes from supplementary tables. Genes are given as human symbols even where the study used another organism, and not in the table's order.

Genes (36): ADA, ADAM33, ADCY7, AKR1A1, B3GNT3, CA12, CACNA1H, CD83, CEACAM6, CX3CR1, EFNA4, ENPP1, ERBB2, FGFR4, GFRA1, GPR84, GPRC5A, HRH1, ITGB6, ITPR1, KCNJ11, LRIG1, MUC16, PRRT3, PTGER3, PTPRT, SCUBE2, SLC16A6, SLC23A1, SLC4A5, SPNS2, SUSD3, TMEM132A, TMEM71, TMEM86A, TSPAN1
Column: main.nxml--Gene_ID; mmc1.docx-5-GENE_ID
Caption: 15 for HR+/HER2+, 11 for HR−/HER2+ and 6 for triple-negative BC were ultimately identified (**Table 2**)  List of final targets, as per SAM subtype specificity, gene pair correlations, levels of protein expression in breast cancer tissue and toxicity riskITGB6B3GNT3AKR1A1SPNS2ADCY7CD83GPR84

Genes (12): CA12, ENPP1, GFRA1, ITPR1, KCNJ11, PRRT3, PTGER3, PTPRT, SCUBE2, SLC16A6, SUSD3, TSPAN1
Column: main.nxml--Target_groups

Genes (7): ADAM33, CACNA1H, CX3CR1, ENPP1, KCNJ11, LRIG1, SLC16A6
Column: main.nxml--Luminal_A

Genes (10): CA12, CEACAM6, ERBB2, GFRA1, HRH1, ITGB6, PRRT3, SLC4A5, SPNS2, TMEM86A
Column: main.nxml--Luminal_B

Genes (7): ADCY7, AKR1A1, CD83, FGFR4, GPR84, SPNS2, TMEM132A
Column: main.nxml--HER2-E

Genes (14): ADA, CACNA1H, CX3CR1, EFNA4, ENPP1, ITPR1, KCNJ11, PRRT3, PTGER3, PTPRT, SCUBE2, SLC16A6, SUSD3, TSPAN1
Column: main.nxml--Basal-like

Genes (7): ADCY7, AKR1A1, B3GNT3, CD83, GPR84, ITGB6, SPNS2
Column: main.nxml--HR_HER2

Genes (10): AOX1, ESR1, FAM3B, FOXA1, ITPRID2, MAPK3, MRO, PEG3, PPP2R5A, SNAP25
Column: mmc1.docx-0-IHC_SUBTYPES
Caption: Supplementary Material

Genes (10): EIF5A2, ESR1, GPRC5C, HOXB7, MRPS26, NDUFA7, NDUFAF2, PHKA1, SLC12A7, STARD3
Column: mmc1.docx-0-IHC_SUBTYPES_3
Caption: Supplementary Material

Genes (10): C2CD2, ERBB2, FAM167A, GUCA1B, ISCA1, KDM5C, MMP11, RAB29, STARD3, TMEM200A
Column: mmc1.docx-0-IHC_SUBTYPES_6
Caption: Supplementary Material

Genes (10): CBFB, CHN1, CLEC1A, DCBLD2, IKBKG, PLEKHM3, S100A9, SDHD, TMA16, USP54
Column: mmc1.docx-0-IHC_SUBTYPES_9
Caption: Supplementary Material

Genes (198): ABAT, ABCG2, ABLIM3, ACADSB, ADAM33, AFF3, AGR2, AGR3, AK8, ALAD, ANKRA2, ANKRD42, ANXA9, APBB2, APH1B, ARSG, ATOSA, BBOF1, BBS1, BBS4, BBS5, BCAM, BCL2, BORCS7, BTD, BTG2, C3orf18, C4A, C5AR2, CA12, CACNA1D, CACNA2D2, CALCOCO1, CAPN8, CAVIN2, CBX7, CCDC125, CCDC170, CCDC30, CCNDBP1, CELSR1, CFAP184, CFAP43, CFAP69, CHAD, CHRD, CIRBP, CLSTN2, CMYA5, COL14A1, CPEB2, CRACDL, CRY2, CX3CR1, CXXC5, CYB5D2, CYBRD1, CYP21A2, DACH1, DEGS2, DELE1, DNAAF8, DNAH5, DNAH7, DNAI7, DNAJC12, DNAL1, DNALI1, DRC3, EFCAB6, ERBB4, ESR1, EVL, FAAH, FAM161B, FAM174A, FAM241A, FAM47E, FANK1, FBP1, FBXO36, FGD3, FOXA1, FSIP1, GAMT, GASK1B, GATA3, GFRA1, GPR160, GREB1, HHAT, IFT140, IGFALS, IGFBP4, IGIP, INPP4B, INPP5J, IVD, JADE2, KCNJ11, KDM4B, KIAA0825, KIF12, KIF13B, KLHDC1, LAMP5, LMX1B, LONRF2, LRIG1, LRRC17, LRRC46, LRTOMT, MAGED2, MAP3K12, MAPT, MLPH, MYB, MYH11, NAT1, NEK10, NEK11, NISCH, NOSTRIN, NTN4, NUDT12, OGN, OSCP1, P4HTM, PALM, PCSK4, PDGFD, PGM5, PGPEP1, PGR, PHYHD1, PIERCE1, PRR15, PTGER3, PTPRT, RAB17, RABEP1, RAI2, RAPGEF3, REEP6, RERG, RHOB, RNASE4, RSPH1, RTN4RL1, RUNDC1, SAMD15, SCN4B, SCNN1A, SCUBE2, SEMA3G, SIDT1, SLC22A5, SLC39A6, SLC44A4, SLC7A8, SPARCL1, SPDEF, SPEF2, STC2, STK32B, SUOX, SUSD3, SYBU, SYTL4, TADA2B, TBC1D9, TCEAL1, TFF3, TGFB3, THSD4, TIGD6, TMBIM4, TMC4, TMEM25, TMEM26, TNS2, TPRG1, TRIM8, TSPAN1, TTC8, UBXN10, WBP1L, WDR19, WDR93, WFS1, XBP1, ZBTB4, ZCCHC24, ZMYND10, ZNF442, ZNF552, ZNF703, ZNF763
Column: mmc1.docx-1-PAM50_Instrinsic_Subtypes
Caption: Supplementary Material

Genes (196): AAGAB, AFF3, AGGF1, AGR2, AGR3, AMZ2, ANXA9, ARFGEF1, ARHGAP11B, ARL6IP1, ARSG, ASF1B, ATAD2, ATAD5, ATP6V1C1, AZIN1, BRCA1, BRIP1, C17orf58, C17orf75, C8orf76, CA12, CCDC117, CCDC170, CCDC43, CCNE2, CDC25C, CDC6, CDK2, CENPK, CENPQ, CENPU, CEP290, CERS6, CFAP20DC, CIT, CLSTN2, CLTC, CMBL, CPNE3, CPT1A, CRNKL1, CSE1L, DARS2, DCPH1, DENR, DERL1, DHFR, DNAJC14, DNALI1, DSN1, DTL, E2F7, EAF1, EBAG9, ECT2, ELMO2, EME1, ERGIC1, ESCO2, ESPL1, ESR1, EXOC6, FAM111B, FAM91A1, FANCD2, FANCI, FBP1, FLVCR1, FOXA1, FSIP1, GATA3, GFRA1, GINS2, GNPNAT1, GSE1, HACD3, HEATR6, HELLS, HID1, HMGB2, HSPA9, IARS2, INTS2, KICS2, KIF20B, KIFBP, KLHL12, KNL1, KNTC1, KPNB1, L2HGDH, LARP1, LARP4, LRATD2, LRR1, MCM8, METTL2A, MLPH, MNAT1, MPHOSPH9, MRPS23, MSI2, MTDH, MTHFD1, MTNAP1, MYBL1, NCOA3, NDUFAF6, NEK2, NEMP1, NFS1, NHERF1, NKAIN1, NOL11, NPEPPS, NSF, NUBPL, ORMDL2, PAIP2, PARD6B, PARP2, PCLAF, PIP4K2C, PLEKHF2, POLE2, POLR2K, PRELID3B, PRIM1, PRKAG1, PRR15, PSMA6, PSMD12, PTGES3, PTPN1, RACGAP1, RAD21, RALGAPA1, RALGAPB, RDH16, RDM1, RFC5, RMI2, RMND1, RMND5B, RNF139, RPAP3, RPRD1B, RPS6KB1, RRM1, SELENOT, SKA2, SLC16A6, SLC22A5, SLC39A6, SLF1, SPAG5, SPDEF, SQLE, SRP54, SRSF1, SRXN1, STAU2, STRN3, TBC1D31, TBC1D9, TERF1, THSD4, TIMELESS, TLK2, TMBIM6, TMEM106C, TMEM68, TMEM97, TMPO, TOP2A, TOPBP1, TPD52, TRIM37, TRIQK, TSPAN13, TTI1, UBXN2B, UHRF1, USP32, UTP23, VAPB, WASHC5, WDHD1, WDR76, WWP1, XBP1, YWHAB, YWHAZ, ZNF367, ZWINT
Column: mmc1.docx-1-PAM50_Instrinsic_Subtypes_2
Caption: Supplementary Material

Genes (193): ABCA12, ABCC11, ABCC2, ABCC3, ABCD1, ACP3, ACSL1, AIFM1, AKR1A1, AKT1, ALDH3B2, ALDH4A1, AMACR, ANKRD37, AP1B1, ARPC5L, ASCC2, ATP13A4, ATP6V0D1, C9orf152, CALM1, CAP1, CAPN13, CASP3, CBR3, CCDC6, CCNE2, CCNYL1, CDC6, CDK12, CDR2L, CEP128, CHN1, CKAP4, COL13A1, COMT, CRAT, CREB3L4, CYB561, DAP, DBI, DHTKD1, DLG3, DOLPP1, DUSP10, EAF2, EBP, ENPP3, EPN3, EPOP, ERBB2, ERO1A, ETFA, FA2H, FAM111B, FBXL20, FGFR4, FHOD1, FUT3, G6PD, GALNT7, GCH1, GCHFR, GGCT, GGCX, GGT1, GGTLC2, GLYATL2, GM2A, GNPNAT1, GORASP2, GOT1, GRAMD1B, GRAMD2A, GRB7, GSDMB, HID1, HIF1A, HILPDA, HMGB3, HMGCS1, HRH1, HSPD1, IDH1, IDH2, IDI1, IL13RA1, IMMT, ITGB6, KDELR2, KMO, KRT7, KYNU, LGMN, LONRF3, LRRC59, MAB21L4, MED1, MED24, MFSD2A, MIEN1, MIMS2, MMP1, MMP15, MORC4, MPHOSPH6, MSMO1, MVK, MYO18A, NAMPT, NANOS1, NDUFA6, NEK6, NRBP1, NUDT8, NXPH4, ORMDL3, P2RY6, P4HA1, PAPSS2, PAX9, PBDC1, PDCL3, PGAP3, PGD, PGK1, PIP5K1B, PITPNC1, PLEKHA8, PPA1, PPP1R10, PPP3R1, PRMT2IP, PRODH, PSMD1, PSMD14, PSMD3, PSMD5, QPRT, RAB3D, RALA, RASGRF1, RND1, RNF114, RPL19, S100A9, SACK1A, SAPCD2, SCARB2, SDC1, SEC16A, SERHL2, SLC15A2, SLC25A1, SLC25A18, SLC25A5, SLC31A1, SLC35B1, SLC35C1, SLC37A1, SLC4A11, SLC4A5, SP6, SPAG5, SPDEF, SPRED2, SPTSSA, SRD5A3, SRPK3, ST6GAL1, STARD3, STX1A, SUCLG1, SURF4, SUSD2, TARS1, TBC1D24, TDO2, TLE1, TMEM132A, TMEM45B, TMEM86A, TNFAIP1, TP53INP2, TRIB3, TRIM26, TRIM62, TTLL7, UBE2L3, UCP2, UFD1, WSB2, ZWINT
Column: mmc1.docx-1-PAM50_Instrinsic_Subtypes_4
Caption: Supplementary Material

Genes (186): AARS1, AARS2, ABI1, ADA, ADCY7, ADI1, ADM, AP2M1, APP, ARHGAP11B, ATAD3B, AVEN, B4GALNT1, BATF3, BOLA3, BTF3L4, CABLES2, CAMTA1, CBR1, CCDC167, CCDC59, CCHCR1, CCNC, CCSAP, CD82, CD83, CDC5L, CDK18, CEP152, CEP57, CIT, CLDN1, CLIP4, CLSPN, COL4A4, CPSF4, CSNK2B, CTCFL, CXCL8, CYP26B1, DCAF4, DDIT4, DDX18, DEF8, DHX38, DNMT1, DUSP22, E2F5, EBNA1BP2, EFNA4, EIF2B3, EIF3E, EIF4EBP1, ESPL1, ETV4, EVA1A, FARSB, FGD1, FOXK1, FOXK2, GCSH, GFOD1, GLG1, GNAI1, GPR84, GRK6, H2AX, HDIP1, HMGB2, HNRNPD, HSP90B1, HYOU1, IL23A, INTS10, IPO5, JMJD6, KCNC4, KHDC1, KLHL21, KLRG2, LAMC2, LAPTM4B, LIMK1, LIMK2, LNP1, LRP6, MALSU1, MAP2K3, MAST1, MCTP2, METTL4, MIS18A, MLLT11, MRPL3, MRPL4, MRPL51, MRPS17, MYBBP1A, MYO9B, NEK2, NUP160, NUP88, NXT1, PABPC3, PARVB, PCBP3, PDE1C, PDIA5, PES1, PITHD1, PLS3, PLTP, PNMA6A, PPAN, PPP1R8, PRMT1, PSMA7, PSMD14, PSMG4, PTCH1, PTGFR, QKI, RARB, RASGRF1, RCN2, RDX, RGS2, RNF122, RNF150, RPS19, RTKN2, RTN4IP1, S100A11, S100A9, SACK1B, SAP30, SCAF4, SEMA5B, SENP5, SH3BGRL3, SH3BP2, SIGMAR1, SLAIN1, SLC10A3, SLC35C1, SLC52A2, SLC7A1, SLC9B2, SLCO4A1, SLX9, SMAP1, SMARCB1, SMNDC1, SNX3, SRSF4, SSB, SSU72, SUN2, TATDN1, TCF7L2, TGIF2, TIPIN, TLE1, TMEM117, TMEM45A, TMPRSS13, TNFRSF11A, TOMM34, TRMT6, TSPO, TTC4, UPF2, VANGL2, VLDLR, WDR3, WDR46, WDR53, WDR91, XRCC6, YOD1, ZBTB5, ZNF146, ZNF532, ZNF639, ZNF74, ZW10
Column: mmc1.docx-1-PAM50_Instrinsic_Subtypes_6
Caption: Supplementary Material

Genes (200): ABAT, ABLIM3, ACADSB, ADCY9, ADGRB2, AFF3, AGR2, AGR3, AK8, ANKRA2, ANKRD42, ANXA9, APBB2, APH1B, ARSG, ATOSA, BBOF1, BBS1, BBS4, BBS5, BCAM, BCL2, BHLHE40, BORCS7, BTG2, C3orf18, C5AR2, CA12, CACNA1D, CACNA2D2, CCDC125, CCDC170, CCDC30, CCDC74A, CCDC74B, CCNH, CELSR1, CFAP184, CFAP210, CFAP69, CHAD, CLSTN2, CMBL, CMYA5, CPEB2, CPLX1, CREBL2, CTC1, CXXC5, CYB5D2, DACH1, DAZAP2, DCPH1, DCTN4, DEGS2, DELE1, DNAAF19, DNAH7, DNAI7, DNAJC12, DNAL1, DNALI1, DRC3, ERBB4, ESR1, ETFBKMT, EVL, FAM114A2, FAM174A, FAM234B, FAM241A, FAM47E, FBP1, FBXL17, FBXL5, FOXA1, FRY, FSIP1, GAMT, GASK1B, GATA3, GFRA1, GIN1, GLI3, GLS2, GREB1, HHAT, IFT140, IFT88, IGIP, INPP4B, INPP5J, IRS1, ITPR1, IVD, JADE2, KCNJ11, KCNK15, KDM4B, KIAA0825, KIF12, KLHDC1, KLHDC2, LMX1B, LONRF2, LRIG1, LRRC46, LRTOMT, LZTFL1, MACIR, MAGED2, MAP3K12, MAPT, MAST4, MCCC2, MINDY1, MLPH, MRTFB, MYB, NAT1, NBR1, NEK10, NEK9, NME5, NOSTRIN, NOVA1, NUDT12, NXPH3, P4HTM, PARD6B, PCBD2, PGR, PHOSPHO2, PIERCE1, PREX1, PRR15, PRRT3, PTPRT, RABEP1, RAI2, RALGPS2, RERG, RETREG1, RHOB, RPH3AL, RSPH1, RTN4RL1, RUNDC1, SALL2, SAMD15, SCUBE2, SEMA3F, SEPSECS, SIDT1, SKP1, SLC22A5, SLC39A6, SLC44A4, SLC7A2, SLC7A8, SPDEF, SPEF2, SPTBN4, STC2, STK32B, SUOX, SUSD3, SYBU, SYTL4, TAPT1, TBC1D9, TCEAL1, TCTN1, TFF3, THSD4, TIGD6, TLE3, TMBIM4, TMBIM6, TMC4, TMEM144, TMEM25, TNS2, TPRG1, TTC39A, TTC8, UBXN10, USP30, VAV3, WDR19, WDR93, WWP1, XBP1, ZBTB4, ZMYND10, ZNF396, ZNF442, ZNF552, ZNF703, ZNF763
Column: mmc1.docx-1-IHC_Simplified_Subtypes
Caption: Supplementary Material

Genes (194): AATF, ABCA12, ABCC11, ABCC5, ABHD15, ACACA, ALDH3B2, ALDH4A1, ALDH8A1, AMZ2, APPBP2, ARHGAP8, ATG16L1, BCAS1, BDKRB2, BLVRB, BZW2, C20orf204, C9orf152, CA12, CACFD1, CACNA1H, CACNB1, CANT1, CASC3, CCDC125, CCDC87, CDC6, CDK12, CEACAM6, CERS6, CFL1, CISD3, CLTC, CMBL, COL10A1, CPT1A, CRADD, CRAT, CREB3L1, CREB3L4, CTNNA1, CUEDC1, CWC25, CXXC5, CYB561, DALRD3, DCAF4L1, DHRS13, DPP3, DRP2, EAF2, EME1, ENPP1, EPN3, ERAL1, ERBB2, ERGIC1, ESRP2, EZR, FA2H, FBXL20, FGFR4, FOXA1, FTSJ3, GALNT6, GATA2, GATA3, GGCT, GPR160, GPRC5A, GPRC5C, GRB7, GSDMB, HACD3, HEATR6, HID1, HPX, IDI1, INPP4B, INPP5J, INSYN1, INTS2, ITGA11, KRT18, KRT8, LASP1, LDLR, LLGL2, LRRC59, MB, MED1, MED24, METTL2A, MIEN1, MLLT6, MLPH, MMP11, MRPL27, MRPL45, MRPL49, MSI2, MSL1, N4BP3, NEK8, NHERF1, NME1, NQO1, NR1D1, NRK, ORMDL2, ORMDL3, P2RY2, PANK3, PCGF2, PGAP3, PHB1, PIGS, PIP4K2B, PLPP4, POLN, PPIL2, PPP1R10, PPP1R9B, PRKAG1, PRODH, PRR15, PRR15L, PSMB3, PSMD3, PTRH2, PXN, RAB3D, RAB5C, RANBP9, RAPGEFL1, RARA, RHOB, RND1, RPL19, RPL23, RPS6KB1, RSAD1, RUSC1, SAMD11, SCARB2, SDF2, SEC16A, SIDT1, SLC23A1, SLC25A1, SLC2A10, SLC35B1, SLC39A11, SLC44A4, SLC4A8, SLC50A1, SMARCE1, SMIM14, SNF8, SPAG5, SPDEF, SRCIN1, STARD10, STARD3, STRADA, SUPT6H, SYNGR2, TANC2, TBC1D3, TFF3, THRA, TLCD1, TM7SF2, TMEM86A, TNFAIP1, TOB1, TOM1L1, TOP2A, TP53INP2, TRAF4, TRIM3, TRIM37, TSKU, TUBD1, UBE2Z, USP32, VMP1, VPS37C, WFS1, WIPF2, XBP1, XYLT2, ZNF652
Column: mmc1.docx-1-IHC_Simplified_Subtypes_2
Caption: Supplementary Material

Genes (197): ABCC2, ABCC3, ABLIM1, ACOT9, ACSL1, ACTR1A, ACTR2, ACTR3, ADGRG1, ADGRG6, AGFG1, AKR1A1, ARPC5L, ASS1, ATP1A1, B3GNT3, BRD7, C1orf198, CAMK2G, CAP1, CASP3, CCDC6, CCNYL1, CCT5, CCT6A, CCT8, CDC6, CDK12, CDK8, CDR2L, CEL, CHML, CIAPIN1, CKAP4, COL13A1, COQ9, COX18, CPSF3, CXCL8, CYCS, DAP, DBI, DNMT3B, DTX4, DUSP10, DUSP6, ENPP3, ENTPD2, EPOP, ERBB2, ETFA, FA2H, FAM111B, FAT1, FBXL20, FHOD1, FOLH1, FOXP4, FUT3, G6PD, GALK2, GFOD2, GGCT, GGCX, GLYATL2, GORASP2, GRAMD1B, GRAMD2A, GRB7, GSDMB, HDIP1, HEATR3, HIF1A, HMGB3, HMGCS1, IDH1, IDH2, IDI1, ITGB6, IWS1, KDELR2, KLHL2, KMO, KRT7, KYNU, LAD1, LIMK1, LRRC59, MAB21L4, MALL, MAPK6, MED1, MED24, MFSD2A, MICAL3, MIEN1, MMP15, MORC4, MPHOSPH10, MPHOSPH6, MSL1, MSMO1, MTHFD2, MYO1B, NAMPT, NANOS1, NDUFA6, NKD1, NRBF2, NRBP1, NSUN2, NUDT15, NUDT8, NUTF2, NXPH4, OPN3, ORMDL3, PAPSS2, PEDS1, PERP, PEX13, PGAP3, PGK1, PIP5K1B, PITPNM3, PLCB4, PLEKHA8, PNP, PPA1, PPP1R10, PPP1R1B, PPP3R1, PRKAA1, PRMT2IP, PSMD1, PSMD14, PSMD3, PSMD5, PSMD7, RAB1A, RALA, RASGRF1, RNF114, RPL19, RRM2, S100A8, S100A9, SACK1A, SDC1, SHCBP1, SHMT2, SLC15A2, SLC25A13, SLC25A18, SLC2A12, SLC31A1, SLC35B1, SLC35C1, SLC37A1, SLC4A11, SLC4A5, SP6, SPNS2, SPRY4, SPTSSA, SRD5A3, STARD3, STX1A, STX3, SURF4, SUSD2, TARS1, TDO2, TES, TLE1, TMEM214, TMEM65, TMEM86A, TMSB10, TP53INP2, TRAF3IP2, TRIM26, TRPV6, TTLL7, TTYH3, TXNDC5, UBE2A, UBE2D1, UBE2L3, UCHL3, UFD1, USP39, VPS37B, WSB2, YWHAQ, ZNF124, ZSWIM4
Column: mmc1.docx-1-IHC_Simplified_Subtypes_4
Caption: Supplementary Material

Genes (193): ABCC10, ABCF1, ACOT9, ADAT2, ADD2, AKIRIN2, ALG3, ALYREF, ARHGAP22, ARHGEF39, ARHGEF9, ARPC5, ATAD3A, ATP6V1E2, BCL2A1, BID, BMAL2, BMS1, BTBD3, C1GALT1, C1orf198, C21orf91, C22orf23, C2CD4D, CAD, CALB2, CALR, CBFB, CBS, CCNB1IP1, CCT6A, CDK16, CENPL, CHI3L2, CHST6, CKS2, CMSS1, CNTNAP3, CPSF3, CTU2, CXCL16, CYRIA, DAPK1, DDOST, DGKG, DIAPH3, DIPK2A, DNMT3B, DRC9, DZIP1, E2F4, EHBP1, EIF5AL1, FAHD2A, FAM89A, FEN1, FIGN, FOLH1, GABRE, GALNT13, GAPDH, GAR1, GBP1, GCNT2, GGH, GINS3, GINS4, GPC2, GPRC5B, GPRIN2, GTF3C2, GTPBP2, H2AZ1, HAUS8, IDO1, IFFO2, IL20RB, ILRUN, INCENP, KDM2B, KHSRP, KIF20A, KIF23, KIN, KNSTRN, KRT23, KRT81, LAD1, LGALSL, LIPG, LOXL4, MALL, MAMLD1, MAP4K4, MAP7D3, MASTL, MCM2, MCUR1, MICAL3, MOGS, MORC2, MPHOSPH10, MRPL47, MRPL9, MRPS22, MRPS9, MRTO4, MSH6, MTPAP, MUC16, MYLK4, NAE1, NCAPH, NCK1, NDUFA9, NFIB, NMI, NUCLEOLIN, NUF2, NUTF2, NXN, OGFRL1, OSBPL3, PACC1, PCDHB9, PGM1, PKP1, PLCH1, PLIN2, PML, PNO1, PNP, PPP2R5D, PRNP, PSMD7, PTMA, PUS7, RCC1, REXO2, RIN3, RPP40, RTKN, RTL8A, RUMY1, RUMY4, RUNX3, S100A2, S1PR2, SEH1L, SEL1L3, SF3B3, SHMT2, SINHCAF, SLC25A13, SLC25A19, SLC2A12, SLC35F2, SNRPA, SNRPC, SPDL1, SRF, ST14, STEAP3, STOML2, TACC3, TCF19, TEAD4, TENT4A, THEMIS2, TIMM44, TMEM65, TMEM71, TOMM40, TP53BP2, TPI1, TRMU, TTC13, U2AF1, UBA2, UBALD2, UBE2S, USP39, VPS72, VSNL1, WARS1, WDR12, WIPF3, WWTR1, YES1, YRDC, ZCCHC18, ZNF286A, ZSWIM4
Column: mmc1.docx-1-IHC_Simplified_Subtypes_6
Caption: Supplementary Material

Genes (275): ABCC5, ABCG2, ACADSB, ADA, ADAM33, ADCY7, ADD2, ADM, AGR3, AKR1A1, ALAD, ALDH3B2, ALDH8A1, AMACR, AMZ2, ANKRD42, APP, ARHGAP8, ARHGEF9, ARSG, ASF1B, ASS1, ATP6V1E2, B3GNT3, B4GALNT1, BBS1, BCAS1, BDKRB2, BHLHE40, BID, BMAL2, BTD, BTG2, C4A, C9orf152, CA12, CACNA1H, CACNA2D2, CALB2, CALR, CBS, CCNE2, CCNH, CD82, CD83, CDK2, CEACAM6, CEL, CENPQ, CFAP184, CHAD, CHI3L2, CHRD, CIAPIN1, CLIP4, CLSTN2, CMBL, CMYA5, CNTNAP3, CPLX1, CSE1L, CTCFL, CTU2, CX3CR1, CXCL16, CYP21A2, CYP26B1, DCAF4L1, DGKG, DHRS13, DLG3, DNAAF8, DNAH5, DNAH7, DNAI7, DNALI1, DNMT1, DRC9, DTL, DTX4, EAF2, EBP, EFNA4, ELMO2, ENPP1, ENPP3, ERBB2, ESPL1, ESR1, EVL, FA2H, FAM111B, FANCD2, FARSB, FBP1, FGD3, FGFR4, FHOD1, FOLH1, FOXA1, FTSJ3, FUT3, GALNT13, GAMT, GATA2, GATA3, GBP1, GCH1, GCHFR, GFRA1, GGT1, GIN1, GINS3, GNAI1, GNPNAT1, GPR84, GPRC5A, GPRC5B, GSDMB, GTF3C2, HDIP1, HEATR3, HMGB3, HPX, HRH1, HYOU1, IDO1, IFT140, IGFALS, IGFBP4, IL23A, INTS2, ITGB6, ITPR1, KCNJ11, KICS2, KIF13B, KLHL21, KMO, KRT23, KRT81, LAMC2, LDLR, LIPG, LONRF3, LOXL4, LRIG1, LRRC46, LZTFL1, MALL, MAMLD1, MAP4K4, MAPT, MAST1, MAST4, MASTL, MB, MCM2, MICAL3, MMP11, MNAT1, MORC4, MRTO4, MUC16, MYBL1, MYH11, NAT1, NCAPH, NEK11, NEK2, NEK6, NEK9, NKD1, NME5, NOVA1, NRK, NSF, OGN, OSBPL3, P2RY2, P2RY6, PABPC3, PALM, PAPSS2, PARVB, PAX9, PDGFD, PERP, PGM1, PGM5, PGR, PIERCE1, PIP5K1B, PITPNM3, PKP1, PLCB4, PLIN2, PLTP, PNP, POLE2, PREX1, PRKAA1, PRMT2IP, PRNP, PRR15, PRRT3, PTGER3, PTPRT, QPRT, RALGAPA1, RALGPS2, RCN2, RDH16, RDX, REEP6, RERG, RIN3, RNF114, RPH3AL, RRM2, RSPH1, RTKN2, RUNX3, S100A2, S100A8, S100A9, S1PR2, SALL2, SCUBE2, SEMA5B, SH3BGRL3, SKA2, SLC16A6, SLC23A1, SLC2A12, SLC31A1, SLC35B1, SLC4A5, SLC7A8, SPARCL1, SPEF2, SPNS2, SPTBN4, ST6GAL1, STX1A, SUSD3, TACC3, TBC1D3, TBC1D9, TDO2, TEAD4, TFF3, TIMELESS, TIPIN, TLE3, TM7SF2, TMEM132A, TMEM45A, TMEM71, TMEM86A, TMEM97, TNFAIP1, TPRG1, TRIB3, TRIM3, TRPV6, TSPAN1, TTC39A, TTYH3, UBE2S, WDR53, WSB2, YRDC, ZNF532, ZNF652
Column: mmc1.docx-2-Gene_name
Caption: Supplementary Material

Genes (279): ABCC5, ABCG2, ACADSB, ACP3, ADA, ADAM33, ADCY7, ADD2, ADM, AGR3, AKR1A1, ALAD, ALDH3B2, ALDH8A1, AMACR, AMZ2, ANKRD42, APP, ARHGAP8, ARHGEF9, ARSG, ASF1B, ASS1, ATP6V1E2, B3GNT3, B4GALNT1, BBS1, BCAS1, BDKRB2, BHLHE40, BID, BMAL2, BTD, BTG2, C4A, C9orf152, CA12, CACNA1H, CACNA2D2, CALB2, CALR, CBS, CCNE2, CCNH, CD82, CD83, CDK2, CEACAM6, CEL, CENPQ, CFAP184, CHAD, CHI3L2, CHRD, CIAPIN1, CLIP4, CLSTN2, CMBL, CMYA5, CNTNAP3, CPLX1, CSE1L, CTCFL, CTU2, CX3CR1, CXCL16, CYP21A2, CYP26B1, DCAF4L1, DGKG, DHRS13, DLG3, DNAAF8, DNAH5, DNAH7, DNAI7, DNALI1, DNMT1, DRC9, DTL, DTX4, EAF2, EBP, EFNA4, ELMO2, ENPP1, ENPP3, ERBB2, ESPL1, ESR1, EVL, FA2H, FAM111B, FANCD2, FARSB, FBP1, FGD3, FGFR4, FHOD1, FOLH1, FOXA1, FTSJ3, FUT3, GALNT13, GAMT, GASK1B, GATA2, GATA3, GBP1, GCH1, GCHFR, GFRA1, GGT1, GIN1, GINS3, GNAI1, GNPNAT1, GPR84, GPRC5A, GPRC5B, GSDMB, GTF3C2, HDIP1, HEATR3, HMGB3, HPX, HRH1, HYOU1, IDO1, IFT140, IGFALS, IGFBP4, IL23A, INSYN1, INTS2, ITGB6, ITPR1, KCNJ11, KICS2, KIF13B, KLHL21, KMO, KRT23, KRT81, LAMC2, LDLR, LIPG, LONRF3, LOXL4, LRIG1, LRRC46, LZTFL1, MACIR, MALL, MAMLD1, MAP4K4, MAPT, MAST1, MAST4, MASTL, MB, MCM2, MICAL3, MMP11, MNAT1, MORC4, MRTO4, MUC16, MYBL1, MYH11, NAT1, NCAPH, NEK11, NEK2, NEK6, NEK9, NKD1, NME5, NOVA1, NRK, NSF, OGN, OSBPL3, P2RY2, P2RY6, PABPC3, PALM, PAPSS2, PARVB, PAX9, PDGFD, PERP, PGM1, PGM5, PGR, PIERCE1, PIP5K1B, PITPNM3, PKP1, PLCB4, PLIN2, PLTP, PNP, POLE2, PREX1, PRKAA1, PRMT2IP, PRNP, PRR15, PRRT3, PTGER3, PTPRT, QPRT, RALGAPA1, RALGPS2, RCN2, RDH16, RDX, REEP6, RERG, RIN3, RNF114, RPH3AL, RRM2, RSPH1, RTKN2, RUNX3, S100A2, S100A8, S100A9, S1PR2, SALL2, SCUBE2, SEMA5B, SH3BGRL3, SKA2, SLC16A6, SLC23A1, SLC2A12, SLC31A1, SLC35B1, SLC4A5, SLC7A8, SPARCL1, SPEF2, SPNS2, SPTBN4, ST6GAL1, STX1A, SUSD3, TACC3, TBC1D3, TBC1D9, TDO2, TEAD4, TFF3, TIMELESS, TIPIN, TLE3, TM7SF2, TMEM132A, TMEM45A, TMEM71, TMEM86A, TMEM97, TNFAIP1, TPRG1, TRIB3, TRIM3, TRPV6, TSPAN1, TTC39A, TTYH3, UBE2S, WDR53, WSB2, YRDC, ZNF532, ZNF652
Column: mmc1.docx-2-Ensembl_ID
Caption: Supplementary Material

Genes (34): ADA, ADAM33, ADCY7, AKR1A1, B3GNT3, CA12, CACNA1H, CD83, CEACAM6, CX3CR1, EFNA4, ENPP1, FGFR4, GFRA1, GPR84, GPRC5A, HRH1, ITGB6, ITPR1, KCNJ11, LRIG1, PRRT3, PTGER3, PTPRT, SCUBE2, SLC16A6, SLC23A1, SLC4A5, SPNS2, SUSD3, TMEM132A, TMEM71, TMEM86A, TSPAN1
Column: mmc1.docx-4-GROUP_A_Strong_Candidates
Caption: Supplementary Material

Genes (8): CD274, CD70, EPCAM, ERBB2, KLRK1, MUC1, PROM1, ROR1
Column: mmc1.docx-7-Target
Caption: Supplementary Material

Paper: PMC8038941
